Paper: PMC12882243
Gene lists read by software from the paper's tables and supplementary files (Rummagene). Names were converted to human gene symbols, whatever the organism studied; row order is not kept.

Column: 12912_2026_Article_4303.nxml-Table_2-Carerecipients
Genes (13): NUCLEOLIN, PLAC8, C6, C2, SUPT20H, C9, TBL1XR1, BBS9, C4A, C12orf57, C3, C5, C7
